Gene lists read by software from the paper's tables and supplementary files (Rummagene). Names were converted to human gene symbols, whatever the organism studied; row order is not kept.

Genes (7): CCDC62, GPX5, SIRT5, SLC8B1, TMEM65, TRPV4, UBE3B
Column: animals-15-00026.nxml-Table_4-Gene_Name

Paper: PMC11718925
